Paper: PMC5972400
Source: Rummagene, which extracts columns of genes from supplementary tables. Genes are given as human symbols even where the study used another organism, and not in the table's order.

Column: 12974_2018_Article_1204.nxml--Gene_name
Caption: with UniProt database. Among them, we found 9 proteins in common (Table 3) and **4**  New proteins found in present microglia-derived EV samplesAPOECST3ATP1A1ACTA2PHGDHCTSBHBASH3GL1IGSF8CLTCSPP1PSAPPLAUHIST1H2AFKRT1TUBA1AB2MNCLITGB1H2-K1H2-D1PABPC1CTSLSLC3A2LYZ2EEF1A1NPM1GRNRPSATUBB4BRPS8RPL13RPS19HIST1H1CHNRNPURPL14RPS17RPS7RPL4RPL12RPS16HIST1H2BARPL7AACTBRPL11RPL15H3F3CRPL6HIST1H1BRPL27ARPL3RPL35AMCM3RPS4XRPL24HSP90AB1RPL18HSPA8CCT3RPL8RPL32RPLP0DDX21RPS11RPL18ARPL10LRPS23RPS2RPL7RPL10ARPS14RPS3SAA3
Genes (68): RPL18 TUBA1A ACTB H1-2 HNRNPU RPS19 RPS14 RPS16 PHGDH RPS23 APOE RPL8 RPLP0 MCM3 SPP1 RPL13 B2M PABPC1 RPL10A KRT1 ACTA2 H3-5 RPL6 RPS11 SCN2A IGSF8 RPS4X NPM1 PLAU H2BC1 GRN RPL18A RPS8 RPL11 CCT3 NUCLEOLIN CTSB CLTC TUBB4B ATP1A1 RPL7A RPS17 RPS3 HSP90AB1 RPL12 RPL35A RPSA HSPA8 PSAP CST3 EEF1A1 H1-5 RPL32 RPS2 RPL3 RPL7 RPL10L RPL24 CTSL RPL4 ITGB1 DDX21 SH3GL1 SLC3A2 RPS7 RPL15 RPL14 RPL27A
